Paper: PMC5542193
Gene lists read by software from the paper's tables and supplementary files (Rummagene). Names were converted to human gene symbols, whatever the organism studied; row order is not kept.

Column: oncotarget-08-45367.nxml--Unnamed_5
Caption: target predication software. The predicted miRNA targets of validated circRNAs are summarized in Table **2**  Potential miRNA targets of validated circRNAsFN1MMP1RHCGPAPD4MORC3
Genes (12): DCUN1D4, FLNC, FN1, GARNL3, LPAR1, MMP1, MORC3, RHCG, SETD2, SSBP4, TDRD3, TENT2

Column: oncotarget-08-45367.nxml--Gene_symbol
Caption: target predication software. The predicted miRNA targets of validated circRNAs are summarized in Table **2**  Potential miRNA targets of validated circRNAsFN1MMP1RHCGPAPD4MORC3
Genes (5): FN1, MMP1, MORC3, RHCG, TENT2
